Paper: PMC6668975
Gene lists read by software from the paper's tables and supplementary files (Rummagene). Names were converted to human gene symbols, whatever the organism studied; row order is not kept.

Column: CPR-52-e12604.nxml--Protein_symbol
Caption: were counterstained with Dapi (blue). The antibodies used for immunohistochemistry are displayed in Table **3**  Antibodies used for immunofluorescence stainingAFPMKI67NESPOU5F1VIMα‐SMA
Genes (5): VIM NES POU5F1 AFP MKI67
